Paper: PMC7940829
Gene lists read by software from the paper's tables and supplementary files (Rummagene). Names were converted to human gene symbols, whatever the organism studied; row order is not kept.

Column: fpsyt-12-628361.nxml--Symbol; fpsyt-12-628361.nxml--DElncRNA
Caption: did not give a significantly different GSVA score between patients and controls (Figure 5D, **Table 6**)  Autophagy-related DElncRNAs, DEmiRNAs, and DEmRNAs in the ceRNA network potentially involved in schizophreniaANAPC10ATG2ABIDCDKN1ACDKN1BHDAC4ITGA3PMLRAB4ASMAD4TGFBR2
Genes (25): IRF3, BRD4, CDKN1A, PRKCSH, TRIM11, RAB18, PAQR3, MTA1, AHI1, ATG3, HIF1AN, CDKN1B, SMAD4, CTTN, ANAPC10, HDAC4, BID, PML, TGFBR2, PTPN22, CFL1, RAB4A, TMED10, RAD23A, MAP1LC3A

Column: fpsyt-12-628361.nxml--DEmRNA
Genes (31): PRKCSH, CC2D1A, AHI1, MAP1LC3A, CFL1, CDKN1B, TMED10, PTPN22, PAQR3, RELA, ATG2A, CD209, TGFBR2, RAB18, HIF1AN, KDELR1, BRD4, MTMR9, ANAPC10, BID, ATG3, CTTN, SMAD4, PML, RAD23A, HDAC4, CLEC12A, RAB4A, RPS19, CDKN1A, ITGA3

Column: fpsyt-12-628361.nxml--DElncRNAs
Genes (15): PML, CDKN1B, TGFBR2, RAB4A, BID, AHI1, SMAD4, MAP1LC3A, ANAPC10, CDKN1A, RAB18, TMED10, TRIM11, HDAC4, MTA1

Column: fpsyt-12-628361.nxml--Autophagy-related_DEmRNAs
Genes (11): ATG2A, SMAD4, ANAPC10, HDAC4, CDKN1B, PML, TGFBR2, ITGA3, CDKN1A, RAB4A, BID
